Paper: PMC5609938
Source: Rummagene, which extracts columns of genes from supplementary tables. Genes are given as human symbols even where the study used another organism, and not in the table's order.

Column: oncotarget-08-63484.nxml--Upstream_regulator
Caption: ten activating transcription regulators were v-myc avian myelocytomatosis viral oncogene homolog (Myc), tumor protein p5**3**  Upstream regulators that positively regulate EPC gene expression as determined by Ingenuity Pathway AnalysisMYCTP53HNF4AMYCNXBP1NFE2L2HIF1AHTTE2F1FOSESR1PGRPPARGPPARAARESRRAESRRGTGFB1HGFANGPT2VEGFAEGFTGFB3AGTIGF1FGF2KITLG
Genes (27): E2F1, ESR1, TGFB1, AGT, MYCN, HTT, EGF, PPARA, ESRRA, TGFB3, PPARG, NFE2L2, HGF, ANGPT2, IGF1, PGR, HNF4A, MYC, XBP1, ESRRG, VEGFA, TP53, FOS, AR, KITLG, FGF2, HIF1A
